Paper: PMC6095859
Source: Rummagene, which extracts columns of genes from supplementary tables. Genes are given as human symbols even where the study used another organism, and not in the table's order.

Column: 41467_2018_5773_MOESM4_ESM.xlsx-Out-out_PCR-Out-out_PCR_Supplementary_Figure_7b_and_translocation_analysis_Supplementary_Figure_17
Caption: Next, we analyzed the effect of CtIP overexpression and MS**2**  Supplementary Data 1
Genes (5): CANX, FBL, RPL11, ATP5F1B, PARP1
